Gene lists read by software from the paper's tables and supplementary files (Rummagene). Names were converted to human gene symbols, whatever the organism studied; row order is not kept.

Genes (22): SRP54, CAVIN1, STRBP, CTIF, RBMS2, HABP4, CELF2, SAMD4A, ZFP36, LARP6, QKI, RBM47, LARP4, ZCCHC24, CSTF1, TDRD10, ESRP2, ZFP36L2, RBMS1, NOVA2, ESRP1, C2orf15
Column: supp_074187.119_Supplemental_Table_S5.xlsx-EMT_RBPs-Supplemental_Table_S5
Caption: Supplemental Material

Genes (24): KIF13A, EPB41, MBNL2, LRRFIP2, SPAG9, CLSTN1, GIT2, MACF1, NUMB, FGFR1OP2, ATP5F1C, KIAA1217, SEC31A, CTNND1, FGFR1, RABGAP1L, PLOD2, EHBP1, MYOF, MAP3K7, EXOC1, ESYT2, EXOC7, MARK3
Column: supp_074187.119_Supplemental_Table_S2.xlsx-EMT_AS_events-Unnamed_1
Caption: Supplemental Material

Genes (25): EHBP1, SEC31A, KIAA1217, GIT2, ATP5F1C, EXOC7, NUMB, ESYT2, MYOF, MAP3K7, EXOC1, LRRFIP2, CLSTN1, MACF1, RABGAP1L, MARK3, CTNND1, FGFR1, PLOD2, FGFR1OP2, MBNL2, CD44, KIF13A, SPAG9, EPB41
Column: supp_074187.119_Supplemental_Table_S4.xlsx-CCLE_EMT_AS_PSI_value-Supplemental_Table_S4
Caption: Supplemental Material

Paper: PMC7430667
